Paper: PMC12286862 (part 3 of 4)
Source: Rummagene, which extracts columns of genes from supplementary tables. Genes are given as human symbols even where the study used another organism, and not in the table's order.

Column: 41586_2025_9141_MOESM7_ESM.xlsx-HEK293TksvsHEK293Tegfp-gene_name
Genes (1704): DHH CLN8 ENO3 HPD EVX1 PRELP CD83 YBX2 ANKLE1 GATA1 IGDCC4 IRAK3 RFX3 TTC23L EBF1 EFHB HES1 PAPLN HK3 MEGF11 NIM1K ANXA11 SNCA CHD9 MBP TRIP6 ZC3H12D ATAD3C GAB3 ZNF425 C2orf66 SSC4D CMTR2 GRIN3A SCD5 NPTX2 RAB42 IMPG2 HMOX1 UBA7 NCF1 PDCD1 ERC1 TMEM52 MYLK MAFF EGR2 ZNF654 HCAR1 NEUROD2 SCAND3 DAND5 LTA UBASH3B ALX4 HSD17B1 BTN1A1 KCNA2 ATF7IP LIMS2 AFAP1 ZNF488 KRT28 ID4 LRRC66 TRIB2 UNC13D ID2 GCM1 NPAS3 HCN4 CAMK4 ECM1 LHFPL6 PCDH1 DLG2 HOXD13 KIF21B KCNJ4 ARL9 ITIH2 SACK1F HOXC13 BLVRA OVGP1 DUSP13B SEMA3D CDR2L HOXC12 SLC25A21 AP1M2 KRT24 SPATA31G1 MYRFL MYL11 GATA4 C2orf78 MAPK11 PAG1 AP3M2 GFI1 TIGD3 ELMO2 S1PR3 GOLGA6A ELP4 PRCD HORMAD1 KALRN SGSM1 CD2 FRZB MLC1 PRAC1 NBPF19 CCDC180 ZMYND8 MAT2B CTH COQ10B OLFML2A NEK7 RREB1 ITGA10 SNAP91 PITX2 ANKRD33B SMIM10L2A BTBD8 DCT PLPPR4 GPSM3 PSME3IP1 IL32 CTSS SLC30A10 ABLIM3 POMGNT2 TFE3 PIK3CB SLC26A7 F11 AMZ1 RNF152 IFITM10 KLHL35 DMD SLC17A9 HLA-DMA ADGRD2 PPP1R3A COX18 MGARP NFAT5 VSIG10L ALB ATG9B FBXO8 HAUS1 NMUR1 PLEKHD1 MKRN2 PROC PICALM DDAH2 QPCT CRTC2 CPOX CDON WAS MLLT11 TLX2 ST6GALNAC3 NR4A3 CDS1 ST6GALNAC1 LSP1 CLP1 SLC25A18 MYO15A MGAT3 RNF151 NOTUM FUT3 ADAMTSL1 INSR GCNT1 MOGAT2 TTLL6 TZMP1 IL17RD MAP3K7CL HOXC8 APOBEC2 TRHDE ZFP1 FER1L6 CFP SSC5D ZNF217 UBE2QL1 BRS3 CATSPERE UQCRHL GALR2 SYNPO2 TWF1 SERTAD1 EZHIP PHF11 FRMD8 SLC7A11 HEYL C2orf72 CACNA1F NUTM1 HOOK1 SNX10 RAB3A ZSCAN5C MANSC1 FHIP1A PTPN7 LRRC20 BRD4 C5orf63 DSG3 ABCC11 SHC3 LCT C1orf116 GPR37 LRRN2 VDR INHBE ST6GALNAC6 PDE6G TTBK1 GAD1 C12orf60 NPW TENM4 DENND6B TTC39B TMEM87B SPMIP4 PKNOX2 TTC9 PHETA2 CPNE5 SYT11 CUBN MYH3 NSMCE3 F3 STAT5A MYBPC3 PRKCG VIRMA RNF145 ATP1A2 DTX3L RNF207 GLCE TRPV2 LRRK1 S1PR5 KATNA1 TNXB TMEM102 EFEMP1 CACNG8 SMIM45 MAP3K19 UBXN1 IL23A SPOCK1 OPTC ASNS EDNRA ZG16B DUSP10 ROR1 PKLR ALDH8A1 ARMH4 TMEM37 CCR4 HDAC11 TH RHEBL1 PDK4 KIF3C TSPAN18 LPAR3 SLTM S100A5 ZNF785 ZBTB41 TNRC18 CPA1 DBNDD1 ZNF418 EDA CDKL4 PHF21A MYLIP C7orf33 FCGBP SYT8 MOB3B NKAPL PRPH2 NOTCH4 GPR173 ENPP7 RTL9 MEX3B RBM11 GASK1A ASAP2 PRTG CCDC116 PAQR5 VAMP5 GPER1 GOLGA8M EEIG2 NRCAM EEPD1 HOXB4 PEG10 TEX46 FSD2 DSG1 NDUFC1 SCN4A PNLDC1 ADCY10 FOSL1 FAM120AOS SYT12 KLF13 KDM4E RUBCN HEXIM1 VGLL3 LRRC3 SESTD1 SPOCK2 ANO9 C3AR1 DMP1 SLC6A9 DLL1 TBCC PRR14 PRDM15 PLAG1 MPIG6B TCEAL9 ZYG11A DCAF10 MYO10 DSG4 WHRN PKD1L3 BAZ2B GIMAP8 PNMA5 MAPK4 TTC6 ARHGAP28 GRB7 ANKRD34A CABP4 SCN9A FHL3 RCOR2 MBLAC1 NEB RD3 TP53I3 SLC9B1 BTBD3 FGD2 VLDLR RASSF2 GNMT GNG3 LONRF1 FZD8 LZTS1 GP1BA CLIC1 REEP1 LRRC8A TRIM6 TSPAN2 ZNF32 ACBD5 ACTA1 VPS54 ADAMTS1 CEBPG FGF11 GNE LRATD2 SLITRK3 LYSMD4 TRIM54 EPHB3 ADAM22 ARHGAP44 ADPRM SLC19A3 PRSS33 ASB5 LDB3 LRRC7 CFAP141 ALOX15B AKAP1 ACVR1C ANKRD29 RPS6KL1 MAP4K1 KCNN4 CLDN7 CDKN1B ADCYAP1R1 HLA-F RHOF NEURL1B SHC1 TMED6 SUSD4 HUNK TNFAIP3 LY6G5C TGFB1 MCOLN3 KLF10 AJM1 CDHR4 CORIN NCALD PLB1 TRAPPC6B CRAMP1 CCDC170 ARL4C CD40 RNASEL CCNA1 DCLK2 TMEM187 REELD1 MUC1 STON2 COL17A1 FST MIDEAS ASF1A F2R PIPOX ISLR2 TMEM220 GPR19 CYBRD1 SEC31A TSPYL2 S100P KIAA0513 MAP1B DNTT USP44 ZNF536 ARHGEF4 RARG GCSAM MYOZ3 WBP2NL ANO4 SNCAIP ADORA1 PRSS27 PKD2L1 TMEM217 ULBP3 SEMA7A FGF22 WFIKKN2 RHCE ADAM12 B3GALT1 ANXA1 RPGRIP1 SUSD5 TRIM46 ITPKC TMEM87A TEK ALLC MFHAS1 RAG1 GLYAT LCN15 PPFIBP2 PRKCQ PRR35 LGALS2 H4C2 SHOX2 F8 MYT1 HERC6 CCNP LPL CILP NTN5 GGT6 CHRNA1 P2RX1 DGKA RENBP CNTNAP1 HID1 SP6 ST6GAL1 TCF19 GLIS1 DNAI4 SLC9B2 NLRP9 ABCC12 LTBP2 EYS SMARCD3 CD247 LRRN4CL SLC38A2 EMILIN3 SLC16A3 SPTSSA MMRN1 TRIB1 PPP3CC ZFP36 FOXL1 CERKL FAM184B CIROP SLC2A3 GGT5 ITPKB ZMYM3 AXL SAMD12 FRY TADA1 NR5A1 FILIP1L SRP19 RPRD2 DCST2 NECTIN4 TMEM108 ECHDC2 PINLYP SH3GL3 MGAT5 MITF KDM5B SPSB4 DCAF4L1 GFRA3 PRR33 ERBB3 VSTM2L SP7 TBX18 CAPN8 EPHA10 CYP1B1 CDKN2C TRAF3IP2 PRSS21 BICRAL INHA PIK3CD ALPG CD101 IL17RE XYLT1 ZNF143 TBC1D2 TTC32 CNIH3 N4BP2L1 GOLGA8R ADAMTS15 BAHCC1 LINGO3 TRPV4 IGF2 GADD45G ST8SIA5 FOXG1 COLGALT2 C1orf21 FMN1 COPZ2 INSRR VWCE CARD6 ZFHX2 GPC4 IL22RA1 C1QTNF12 SETD1B MGAM2 IL1R1 LAG3 ST14 PLCH2 ARRDC3 CTAGE1 IQCN IRX6 ADAMTS20 TMEM117 EP300 TMTC1 OTOA ARHGAP18 FRMD4B PMEL BCL9L FXYD6 ABI3BP MIP TRIM69 IL1RAP FA2H APOM ZCCHC24 TTLL1 JRKL REPIN1 TNF SCUBE2 FIGNL1 MXRA8 CILK1 OPALIN AKNA AVIL LST1 H3C1 SOX2 RNF135 SAXO4 SLC6A13 LGALS1 TFCP2L1 NETO2 TMCC3 OTX2 ADAMTS4 SLC38A5 ARHGAP23 LRMDA C6orf132 HIGD2B SMIM14 SMOC1 FIBCD1 CLVS2 NGFR GIPC2 PLEKHG1 CFAP46 MANSC4 RAB3IP NR2F2 UST BCL7C UNC5CL DENND2D AIFM3 MPP4 SHISA4 LEFTY2 ELAVL2 DLX6 SLC35G6 CPA5 MKX ELAPOR1 TWIST1 DDX60L TRPM2 AOC2 LNP1 ITGA4 NECTIN1 CATSPERT TRABD2A SYNGAP1 KCNJ11 KLF4 PIP5K1A PPP1R14C SETD3 CLIP2 CD70 GRAMD1B LYPD6B RNF182 CA14 C3orf62 TRARG1 BRF1 DHRS2 CERT1 MRAP2 TMEM41A GABBR2 PNMA3 ASGR1 FITM2 TAS1R1 KANK4 FBRS DNAH10 MIXL1 HMMR ENPP4 WWC1 ST7 SALL1 PRRT1 SLC5A11 ZNF487 HRH4 C9orf43 GGCX TDRD1 NSMAF PMEPA1 MYOF EHD3 TMEM51 CIART ZNF689 CD300A FOXD3 GUCY2D DNAJB1 YPEL3 TRPM5 SH2D6 DLX5 LRRN4 KSR2 CREBRF GHR MEIOSIN IGIP LRP2 GJB1 CHST9 ADGRF4 AMPD1 SGK2 NEXMIF SNCG GLS2 GPR156 CHRNB1 AGER CSPG4 PRRT2 SLC18B1 ADAMTSL4 CFAP95 PRSS35 GRK5 PAPPA2 SKAP1 AMT HEMGN NPR2 RFPL4B SAMD9 IQSEC3 CBX4 SERPINF2 KCNK18 IPCEF1 ITGA1 OSR1 BCL2L2-PABPN1 IGSF3 CD226 ZFP36L1 SCARA3 MECOM GABRR1 ZNF831 DAPP1 ATOH7 GATA3 APOE CHAC1 ATP6V1G2 SLC40A1 ANKRD65 FBXW4 ITGA2 CCDC88B PHF24 TBX19 CXADR EN1 NTS NIBAN1 PTH1R MYC GARIN2 ARHGEF26 MYOM3 CRB1 FNDC1 SBK1 PMP22 TPBG EGR3 MAGEE1 B3GAT2 VIL1 APOL4 ENTPD1 NPR3 LGSN MAP1LC3C MYLK3 UTS2B DTX3 LRIT3 PCGF1 TMEM169 NSUN6 SYTL4 PLEKHA6 S100A4 C12orf57 MYLK2 RAPSN TAF7L ALDOB SRPX HHEX NUP210L HOXB13 PTER PEX6 SPDYA MFAP3L CHRNE ERMARD NXPE3 CHD2 BHLHE40 CCNJL TMEM225B CPA2 MYO1A FAM89A UNCX YPEL4 SLC51A COLEC11 ANKRD34B GPSM1 RINL ZFP69 CNFN PIWIL2 TMEM40 TAGLN NRXN3 LY6G6C TF FADS2 SFRP1 PRSS8 MVP CEMIP ENO2 RASGEF1A GARIN1A KRT8 H2BC14 FUT8 NCEH1 PLAC9 H2BC3 MYOZ1 PRIMA1 ARHGAP31 TMC2 VWA7 LPAR5 LMNA TREML2 DNAH3 AOC3 ATP7A KCNIP2 AGBL3 TIMP3 GUCY1B1 TEX19 VSTM4 MALT1 C14orf132 ARHGEF37 CMYA5 AGL PCYT1A CREB3L1 SLCO2A1 SCRG1 PRRX2 COX20 CLMP ABTB3 CCDC106 BPIFC CYGB F2RL2 SPAG6 ADAM19 CYP27A1 PLSCR4 CRYGD CAPG IL16 LCP1 GPX8 MCHR1 TSHR ACSL3 MYOM2 DNAH12 TTC9C SHISA2 PLA2G4C MICAL2 GDF6 CX3CR1 TFAP2C GLI2 MMP15 EFHC2 C16orf54 TIGD2 HEATR4 POM121L2 PPP1R16B IRF6 LOXL3 WBP1 EPS8L2 NKX3-1 SLCO5A1 TSPAN1 SPATA9 DNAJC2 ASPRV1 HOXB3 OLFML2B CR2 ZNF827 HSPB8 ADA2 VTCN1 SLC4A9 COL16A1 FOLR1 TBX21 MMP11 CNR2 TUBA4A PRCC ZNF467 ZACN SYK ZNF641 MCF2 CFAP43 ITGB7 TMTC2 PTPN6 HSPA1B KIF13B NANOS3 NHS CORO2A KCNG1 ART4 SCN2B ARHGAP20 CCNJ GRHL1 LHFPL4 MMRN2 EFCAB12 ATOSB ARHGAP4 MYH15 DACT1 AMHR2 SLU7 MPP3 H4C1 KIAA2012 PLPP3 KLHL13 RHBDD3 CHDH ALOX15 FAM3C ZNF281 SCN11A ZNF385A ALPP SIM1 AQP4 TMEM236 ARMC12 FLT3LG KAZN IL17RC FAM156A TAPT1 BMF ZBTB14 RUBCNL RBM27 BCL6 CARMIL1 TSKS CA2 BTK DUSP4 PHACTR3 EPHA4 CCDC154 HOXC11 HS6ST1 RNF168 HECTD2 NFKB1 TNFSF11 PTPN22 GPR179 SLC1A4 LDLRAP1 BRINP3 EVPL SYT6 SMIM10L2B LGALSL REM2 DNAH2 SGPL1 JUP DNAJC5G F13B CD4 KCTD12 TSPAN15 SAMD5 DLG4 FBXW9 B3GAT1 SLC25A34 MYPN DRC11L SMYD1 EFCAB8 C2CD2 INSIG1 DQX1 HAAO MCOLN2 TAF13 ZDHHC23 BGN ZSCAN26 ZNF219 STYXL2 CDKN1C PDZD7 H4C9 CFLAR ZBTB38 TRAM1L1 PALMD TIGD4 DOC2B SLC2A4 VGLL4 B4GALNT2 TNS4 CRYBG1 SYNPO2L FAM107B EMILIN1 SLC12A9 USP31 ZAN GLIS3 GRIN2B TMEM74B P4HTM SORBS1 C1orf115 HARBI1 ELMO1 KLHL15 SOX18 RGS11 COASY RAB29 LTC4S RGMB ERO1B PGBD5 HSPA1L FBXO36 MEIG1 KDM2A PLIN2 HOXB1 CRYAB NYNRIN ZNF185 EGR1 SHBG LRP8 C8orf34 PARP9 AHRR BCAS1 LBX1 COL20A1 RADIL PLEK FOLR2 NOL4L SCN2A HOXD12 JDP2 GABARAP C2orf15 LIMCH1 TNNT3 GRIK5 NLGN3 CTSK ISL1 NR5A2 FGF8 LRRC71 ABCA12 HOXD9 DYSF TRIM68 PRSS3 TXNL1 GRHL3 BST1 C3orf38 C9orf72 TFAP2A FZD4 TLX1 RASGEF1B INHBC HSPA12A CDCA7L ADGRG5 TMEM145 BRSK1 ZBTB6 NPTX1 PARP3 CTDSPL ZNF516 UROC1 ITGAM PLXNA2 DDIT4L EVC PRDM2 IER5L SERTM1 KLHDC8B OTULINL MAP3K14 TRIM21 PLBD1 CCDC9B OTOG OPN4 APOLD1 BAMBI LAMA2 ZNF398 H2BC6 AGAP5 RPRM SLC26A2 SRMS TRIM72 ZNF764 JPH1 CBLB POPDC2 TRIB3 IRAG2 CD200R1 FAM50B ZIC1 BKGD TAPBPL IRS4 PXT1 LUZP4 FRYL LIN54 C1S RBM47 PPP1R3B FURIN LRRC41 TENT5A SPMIP3 SHC4 CACNA1I PLIN4 SFTPB SBSN PRSS22 SLC45A2 MINDY1 CELSR2 RAB3IL1 SAP30L KCNH6 RAPGEFL1 DUSP18 SMAD6 PKIA NOS2 STYK1 COMMD3 ERP27 INTU TBC1D10C ZNF750 FOXF1 S100A3 FCER1G NCKAP1L ZNF532 PROZ MTRF1L EMP2 P2RX3 RASSF8 FOXA1 COL1A2 ZNF75D SMTNL2 SLC6A12 NAP1L3 POU2F3 SKIDA1 SERPINE1 FGD1 COL11A2 NOS1AP SH2D5 RFXAP BOLL BNC2 FZD5 SNPH ASB15 CA4 PPP1R35 KIAA0825 ZNF287 ESR2 CDH5 GDF15 SRL KIAA0040 ZNF704 FDXACB1 RAPGEF5 FZD1 DRC1 AVPR2 STARD4 CCDC17 PXDNL H1-6 COL9A3 KBTBD11 BCL2A1 IL18R1 RFTN2 CLEC18B KLHDC1 TFPI DIRAS1 H3C11 CA5A RNF128 FOXP3 SLC7A2 S100A2 HOXC10 PLEKHM2 C4orf46 ZFP14 CNNM1 GDPGP1 IL11 SAXO1 LBH ITGAL PHF2 GARIN5B MOK TMEM38A ENPP5 CYP2U1 GTF3C6 VEPH1 IFFO2 TRAFD1 RSPRY1 MMP19 HOXB6 CDC42EP3 MGAM TLL2 RIN2 ATP2A1 BLNK MTMR11 ARHGAP29 ABCG1 NRG2 AXIN2 TNNI2 CCDC89 STXBP6 RUFY1 SLC29A2 ST3GAL5 ZBTB4 FOXH1 GOLGA8N FGD6 FILIP1 DYNLT2 POLR2A RNF113A CCDC69 FNDC11 ARL4D TTC24 MAN1C1 RDH12 CKM DTX4 ALOX12 RGS3 ANXA9 RAB20 ALPK3 RNASEK ANKRD18B ACRBP CORO1A MYB STEAP1 HFE SLC10A3 ETV7 NT5DC3 PCK1 BACC1 ITGB1BP2 TRANK1 EGFR PTAFR NKD1 HEATR9 CHRM5 LRRC37A3 FNDC7 CORO2B TUBB4A SYT17 SYT7 WDR49 MGME1 TEC RDH14 EFCAB5 GARIN1B ARL4A SCNN1A CYP26A1 LHX9 WSCD1 ELFN2 IRF2BPL PHF13 CHD3 RAD51D JUNB NIPAL1 PRDM16 ZFHX3 BEND4 HOXD11 MYLK4 VAX1 DNAJB13 ZNF843 GPD1 BIRC3 PLCG2 ESAM TMEM170B ZNF449 SPN PRSS12 ATOSA CAGE1 DPEP1 TMEM74 RSPO2 TBX4 RGCC PROX2 SLC39A4 TRIM52 RARRES2 PHF23 MRC1 VGF FYN EVA1A KLF12 HEY1 PEAK3 USHBP1 RWDD2B CHD9NB ARMCX4 CDH24 IDI2 PLAC8L1 KLKB1 BSCL2 MMP17 CTCFL ITIH3 ANKRD40CL PRND SOX15 RORC DNAJA4 ADGRB3 CALCRL IGSF6 TG SHLD1 SMCO4 C14orf93 STON1 MXD1 CGAS PDLIM2 ABCC9 KCND1 ZBTB7B DEDD AMBRA1 CCDC110 PRR5 MYCBPAP MKRN2OS HOXA7 SCARA5 VASH1 CHST2 PEAR1 BCHE NPR1 IL12RB2 POU3F1 VPREB3 BEST2 DHX29 CD38 FAM194C CAPN3 GNRH2 BTG1 C1orf54 GPATCH3 FOXJ1 PPP1R18 ARHGEF33 CHML NUMA1 BCL6B RESF1 EFNA1 PITX1 HOXA11 IFT74 TAC3 DRC8 GPR142 GCNA TMEM177 FOS CDKL3 C1orf162 SCG5 BNIPL POU3F3 NHLH1 PKD1L1 CDKN2D SIPA1L2 GANC BTLA RELL1 SBNO2 WHAMM HELB LEFTY1 LBX2 AQP7 ZNF296 LAPTM5 EVX2 SEPTIN4 CNTNAP2 PEX5L KLHL3 ZFYVE26 LMOD2 ITIH6 PPARGC1A PEX11A SECTM1 PAX6 CBX8 ZMYND10 FGFBP3 SYT15 NKX2-5 BAIAP2L2 TRIM29 TGFBR2 OAF AFAP1L2 ARID1A TEKT2 ARRDC4 EPB41L4A ALDOC ZNF485 HSPA6 TET1 BBS4 GRIN1 ZNF705A ANPEP ITGA11 PCBP4 GABRR2 TNFRSF19 CDYL2 SLC1A1 LTBP1 MMD PRKCH TKTL1 GNAO1 FES CALCR HNF4G CDKN1A RBM20 FER1L5 SFN MOBP C1orf185 NCR3 CNBD2 CHD5 ARL3 NKX2-1 HOXC6 ITIH1 GRM1 SUSD2 DLX2 RUNX2 ZNF248 RNF144A WIPF3 UMODL1 EPHB6 TBX3 KLHL14 FMO5 ODAD3 BCAS4 CLDN20 ZNF688 CPA4 LYPD6 RIOX1 KDM4F ISM2 KLHL36 LRRIQ4 KIT TINCR GIP ZNF497 DEGS2 SLCO4C1 ZNF239 KLHL25 TLCD4 ULBP1 ATG13 SLC22A15 PAQR9 DLX1 GALNT12 ADGRF3 MYO7B CCR10 INO80D MIER1 RAB13 EGFL8 MSH4 NFE2 RHOD CASS4 ESRP1 TMEM184A MAPK10 NPEPL1 LRRTM4 RAB39B PSMC2 FBXL8 LAX1 M1AP CIDEC HOXC9 CNPY1 H1-0 SPRY2 KLF11 FOXJ2 TAF12 SNAI2 STUM ANKDD1B NLRC4 PIANP LCK

Column: 41586_2025_9141_MOESM7_ESM.xlsx-HEK293TksfgvsHEK293Tegfp-gene_id
Genes (1500): TM9SF2 FOXG1 LRRC41 NEK7 NPR2 RAB13 TEC GSTCD ATF7 TTC6 RARRES2 POM121L2 KIAA0825 RFTN2 HOXC10 SLC12A9 CAPG SLC4A3 ZSCAN9 HSD17B1 AXIN2 DCST2 KBTBD11 MYLIP KIAA2012 FST TADA1 NCF1 COL2A1 LY6G6C DRC8 TGFBR2 CGRRF1 ADGRF4 DISP2 KCNJ4 CD38 INSRR H4C9 SLC16A3 SLC10A3 BCL7C HOXD10 SLC16A9 SPRY2 GCNA ITGA10 KANK4 MMP16 KLHDC1 PTPN6 SCN11A SUSD2 SH2D6 SPAG6 PNCK OTUD4 ZNF540 LAPTM5 IL10RB CTSK PRRT2 TRIB3 DYNLT2 LGSN OPN4 TEKT2 RINL CCNJ SUSD5 ZNF41 AOC2 MGAT3 TGIF1 STYK1 MLLT11 TDRD1 SSC5D TEK RNASEK MAML3 TUBA1A POMGNT2 IQSEC3 ZNF217 BRF1 S100A2 HPD PTPN22 ZNF571 FAM20C ATF7IP FUT4 MEIS1 RFX6 CX3CR1 TRPM5 PLIN4 GPR45 F13B HIGD2B SLC2A3 CERT1 MIDEAS DNAH2 PLPP7 ABCC3 CRYAB GUCY2D LSM1 PIK3C2B ATAD3C FAM227A TXNL1 CFAP95 BLVRA ITGA1 PRELP AP1M2 ZNF608 WDR49 CTSS FRMD3 PRSS22 DENND1B POU2F3 ZC3H12D SETD3 KCNH6 LHFPL4 KCNG1 ATP1A2 SPOCK2 ZFHX3 SLC35G2 LAG3 CILK1 KLHL15 LRMDA RAPSN CHD9NB LMOD2 ZNF831 MRC1 ESR2 ZSCAN26 IL17RE PTGES SLC25A45 RBM27 IL18R1 SLC5A11 RGS3 VPS45 CHRNE EYS RFPL4B PNMA6E RD3 RASGEF1B ZNF525 ZBTB6 TBX3 KRT8 CPA2 SHC3 ZNF516 TLX1 MYH15 ANKRD29 ENO2 COQ10B PXDNL ZNF836 HAAO MGAM2 BTN3A3 NMUR1 UMODL1 ANXA1 CGAS NEB COPZ2 DLL4 HEXIM1 CDKN1C IRF1 CBX8 PAG1 BAZ2B AVIL KCTD11 BNIP5 SALL1 SLC6A13 ITGA2 FMN1 TTC39B ZBTB14 YBX2 CD83 GPR173 MYOF C2orf72 CRIP2 ADAMTSL1 RAB6A FOXC1 FRZB COMMD3 GCNT1 NPR3 TTBK1 ZDHHC23 CIROP C12orf60 AOX1 APOLD1 ABCC11 ALLC PLS1 ANXA9 ARHGEF40 SSC4D EGR3 GOLGA8H NLRP9 C9orf72 NIM1K FRMD1 ADAM12 PNMA5 LRRN4CL PNLDC1 ZFP36L1 PJA2 TMEM51 HMMR F8 RHOD ERVH48-1 SCUBE2 NKAPL TAF13 TF PKLR UROC1 TFPI CD200R1 PEG10 MYL12B PRR11 SPEF2 IFT56 TH MXD1 LRRIQ4 GRIN2B HMOX1 HOXA11 KLKB1 GATA3 HTR6 CREB3L4 PRPH2 BEND4 SIDT2 AQP7 HOXC6 WAS IFITM1 FBRS ALOX15B ERBB3 TRIM68 CDR2L GLYAT CFLAR PRRX2 GIPC2 CYP2U1 CTAGE1 ATOSA MYO1A SLC18B1 SYT6 STAT2 PMP22 LTN1 ZFYVE26 MIGA1 CCR10 HOXB6 NFIX SERTAD1 MXRA8 LIMS2 TP53I3 CDH5 ITGAL CCR4 HDAC7 HUNK CTDSP2 ALDOB ZFHX2 SLC39A2 NDNF F3 ARL9 VWA7 C3AR1 ADAMTSL4 LUZP4 MTCH1 ZNF143 EZHIP GPRC5C TRPV2 SPMIP3 ACTRT3 PLEKHH3 MYB TENT5A PCK1 SHISA7 KCNN4 IER5L ISLR2 C4A PHF23 BRINP3 FILIP1L TLL2 PELI1 CNNM1 STK38 NUTM1 PLAA MORN3 TP53INP1 ISL1 BOLL CABP4 FRK RARG ANKRD12 B3GALT1 PAPLN TSHZ3 EPN1 PEAR1 SHOX2 SHC4 S100A3 ACCS CA14 RGS9 ANKLE1 DLL1 FGD2 PIANP KCNJ11 RBBP6 DTX3 APCDD1L H2BC14 HOXC12 AXL TAGLN SACK1F MYRFL KDELR3 ZBTB7B COLEC11 HOXB8 CLIC1 REELD1 GPR19 NIPAL1 BGN ATOH7 ERMARD NPR1 KRT28 IL16 PGBD1 HOXB13 EFCAB8 FER1L6 DCAF4L1 CHD9 BACC1 IL22RA1 EN1 AGL RNF103 CAVIN1 CAPN8 ALPK3 PROX2 GOLGA8M DHX29 FGD6 ARHGAP4 CORIN SPATA9 MYBPC3 ADM MYBPC1 DDAH2 SFN LHX9 NPTX1 HECTD2 SLC51A TNNI2 RIPPLY3 NPPC PRR33 FES PPOX KCNK18 COLGALT2 PLB1 CD4 HOXB3 FAM174B OSTM1 PITX1 HOXC11 ULBP1 INHBE IGFBP4 ZBTB20 C1QL4 IL12RB2 BCL2A1 DUSP19 PPP1R35 CCDC9B MEST DDX60L CHD2 DACT1 RENBP ZBTB38 CYBRD1 SERPINI1 RWDD2B OTULINL GDF6 IGF2 SPANXN5 EPHA4 ABCG1 SP7 ARHGEF37 BMF GALR2 FBXW9 ANKRD33B TKTL1 IFITM2 KRT24 DNAJB1 BTBD8 TTC24 TPBG PRAMEF12 RAD51D SCARA3 ELOVL7 HSPA1B BTN2A1 CD2 SLC61A1 PLEKHG6 COL1A2 KRT10 SYN1 ATOSB H2BC3 SLC39A1 NPY5R NEUROD2 ANKRD18B IPCEF1 NCKAP1L BTN3A1 SMIM10L2A ZNF654 GCM1 CYP1B1 PKD1L3 ITIH1 PTX3 CRAMP1 TNFSF11 RFX3 ERVMER34-1 RGMB DPEP1 MYOZ3 SLC26A7 NCOA3 FBXO8 LEFTY1 CHRNA1 SLC16A11 GPR156 VWCE SYK IKZF2 C3orf38 PHF21A PTAFR C1orf185 BRS3 ZNF823 TMEM217 HSPA6 STN1 NFYC CYP24A1 GABBR2 KLF11 NDUFC1 TSKS THBS2 POLR2A PRR14 TRIM46 ZNF785 HNF4G CORO2B C14orf93 NYNRIN CDH24 QRFP CLDN12 TRIB2 PCGF1 MTRF1L NECTIN4 LRRC8A WBP2NL CDC50A ATP2B3 GARIN5B PRSS3 DYSF MPPE1 TMEM74 SLC25A21 SMTNL2 DTX3L MMRN1 LRRC71 UBA7 MAP3K12 TIGD3 DNAI4 COL20A1 HOXB1 RNF168 NSMAF TNS4 MANSC4 MTMR11 C2orf66 PINLYP ADGRA2 FKBP5 RCOR2 TSPAN2 GPR179 TTC9C DMP1 FOXA1 ERP27 FOXJ1 SP8 GATA1 ZNF280A GARIN1A CHRNB1 MITF ADGRF3 PAPPA2 PPP1R14C AGER ANPEP DLX5 CACNA1G RASA3 PCBP4 CCDC184 CRABP2 RHEBL1 SLC2A4 TBX4 ZSCAN5C CHD3 VEPH1 BIRC3 FGD3 PPP1R18 ARHGEF33 DOC2B ITIH3 CD101 PRSS35 CMTR2 SETD1B SLC45A2 SLC35G6 CELF3 IMPG2 TBX19 MMP14 HOXA1 SMIM14 BPIFC FIGNL1 SCG5 ZNF827 CARMIL2 NABP1 DNAL1 PTPN7 PRAME BCAS1 SLC6A12 RASD1 CDS1 SLC16A13 ADAMTS4 TMEM87A ZKSCAN4 FRYL GOLGA8N CIART NGFR PKNOX2 FNDC5 SMIM43 FUT3 NR5A2 SERPINB9 SLC25A18 SLC9B1 CD109 FAM120AOS ZBTB4 APH1A EXPH5 SCN2B CCR7 ALPG ATP6V1A ID2 ITIH6 ALDH8A1 ZNF497 ZC3H8 LNP1 HOXC9 JAM2 PLEKHD1 SPTBN5 PEAK3 MUC1 BTK MKRN2 IL20RB ZAN TET1 APBA1 NR2E1 LST1 SIPA1L2 IL11 AQP4 CPA4 ITGAM C5orf34 ZNF436 UTS2B CXCR4 USP44 NFKB1 DNAJC5G PRSS33 ZG16B CKM PIWIL2 ATP1B2 DRC1 DCLRE1A TMEM200B CFAP141 ACVR1C KCTD20 ART4 KDM4F TNRC18 ADAP2 MIXL1 TRIM6 TTC23L ACTA1 CCDC170 ENPP7 PMEL TWF1 MYCBPAP ALX1 TMEM170B NR2F2 FRMD8 LOXL3 BNIPL LAX1 POU3F1 ADCY10 GLI2 CRHR2 DHH TTLL6 NSUN6 PKD2L1 SRPX SFRP1 WBP1 ASB5 LPXN TRAF3IP2 H1-6 FOLR2 ST14 PCDH1 ARL4D GPX8 FNDC11 PARP9 GOLGA8R MOBP TLCD4 BDH2 TRIM29 ITGB7 RASSF2 TRAFD1 PLXNA2 ITGA11 GARIN1B LRRC66 ASGR1 QPCT RGS11 ERC1 SLC38A5 GAP43 CNPY1 PRR13 AKR1A1 CHRM5 PLIN2 ASB15 PLCH2 P2RX3 GIP SLC4A9 APOBEC2 PROK2 RASA2 BTLA NLGN3 HK3 BTBD3 ZMYND8 GANC PDZD7 ANKDD1B EFCAB5 SREBF1 EGFR ADPRM AOC3 PRSS16 ROM1 SNX16 ELAVL2 WNT7B DLG4 ORAI3 GRHL1 C1orf53 GGCX PRAC1 HFE TAC3 PRRT1 TREML2 AMHR2 TMEM102 ARRDC4 MGARP SPMIP4 ELP4 CTCFL ZKSCAN8 TMEM117 RDH12 NOTUM CA4 FAM43A PNMA6F SPATA31G1 DCT MAP3K19 BCHE IGIP TBX21 LEFTY2 CNR2 LYPD6 TMEM41B NTN5 ABI3BP NTS OPN1LW CACNA1F ATP2A1 SERPINE1 CD247 PROC PDGFA RHOH TBX15 TNXB RNF135 RUFY3 MIP CRYGD AHRR LCK SYT8 LOC728743 CLYBL ENKUR FMO5 ZNF689 SLC17A5 LDB3 SLTM DSG4 RUNX2 C2orf78 COASY RAMP2 FOXF1 GPR183 CBX4 HEATR4 TBCC SIAH1 ZNF705A S1PR5 VAMP5 EVA1A OPALIN CLMP RESF1 SYT17 CD300A CGN SECTM1 GRIA4 MAP6 B4GALNT2 SKIDA1 BMPER CPA5 ZMYM3 LBX2 SGK2 WHRN SNPH AJUBA C1QTNF12 NFE2 ASPRV1 SCRG1 ITPKB PPP1R16B SRMS IL17RC GPSM3 DCAF10 HOXA7 C2CD2 CYP26A1 TNK1 GFRA3 CALCR TRARG1 MATN3 LY6G5C ALOX15 SLC9B2 FBXW4 PPP1R3A DNAH12 COX20 CD80 MBP RTL9 CPA1 USHBP1 NRG2 RNF151 LBX1 DNAJC1 EVX1 COL3A1 PLXNB3 CFP OTOA TRPM2 CRISPLD1 DNAH5 SYNPO2L CARMIL1 IFT74 FGF22 SERPINB6 TSPAN1 HOXB5 OLFML2A CDKN2C TBC1D10B FOXH1 FKBPL SELENBP1 HRH4 TMEM37 ZNF581 ST6GALNAC6 AVPR2 FAM156A MOGAT2 SESN2 DUSP4 MTRFR N4BP2L1 INHBC TMEM74B HOXB7 TFPI2 STON2 PHETA2 SPDYA ANKRD65 ZNF449 ZFP36 ZNF678 RAB42 BRD4 FCER1G ZNF385A SHANK2 CYGB BCL6B GGT5 ZNF467 UPK1B PRDM2 C16orf54 CATSPERE ITGA5 GPER1 CACNA2D4 MAP3K7CL NANOS3 NR5A1 ATG13 SOX2 SEC31A DSG1 MPZ PRKCQ ESRP1 KLHL14 DNMT3B WDR7 SP6 ACRBP SBSN SPN DAND5 LPAR5 ID3 MLC1 DGKH PITX2 ZSCAN16 H3C11 PRUNE1 PXT1 NPY1R PLEK SLC27A3 NKX2-8 ZNF185 PALMD SNCG BCL6 ZBTB41 OTUD7B ANO9 ANKRD40CL ZNF764 FAXC DGKA MMD FILIP1 M1AP HMGN4 ITIH2 NFATC4 VTCN1 GIMAP8 MYOZ1 GABRR1 CPNE5 TMEM169 FASTKD1 KATNA1 IKZF1 RNF113A KLF14 IRAG2 ANAPC10 TTC9 MYOM3 SLC16A14 JUNB AMPD1 NTRK1 MYLK3 HEATR5A ALX4 MGAM PRIMA1 TIMP4 RYR3 GNMT TBX2 IQCN BORCS5 INO80D LGI1 TEX19 ARID1A TMT1A CDKL4 GRM1 AMZ1 HHEX SLC17A9 FGF8 FOXO4 DAPP1 ACTR3C CCDC116 EVX2 BST1 ACOX1 WFIKKN2 E2F7 ALOX12 HOXD9 EDN3 BBS4 LSP1 GFI1 HOXD12 GPR142 ELP5 LRRC7 FURIN COL9A3 ENPP4 FER1L5 TRIM54 GADD45B SLC22A15 TNFAIP2 CDKN1B CDHR4 ALPP SHC1 SERTM1 MYPN OSR1 TMEM187 IGSF6 TRANK1 VLDLR HOXD13 SYNGAP1 RNF144A NKD1 CREB3L1 KDM4E FNDC7 GOLGA6A STAT5A CREG2 DSG3 NSMCE3 ADGRG5 NXPH3 TMEM41A IRF2BPL SHBG REV3L LRRC40 ZNF750 IFITM3 ASF1A CBX2 ZKSCAN3 MMRN2 CEP85L GGT6 ANKRD34A MOK ABCC9 PHF13 BICRAL TBX18 TAPBPL DOK1 RNF128 NDRG2 HID1 ERCC6 PSMC2 EFHC2 CORO1A IRF6 ARHGAP28 SYNPO2 SERPINF2 SHISA4 LIN54 RHOB NOTCH4 MMP11 S100A5 C7orf33 FGFBP3 COL10A1 CDKN2B TSLIG2 BRSK1 POU3F3 FANK1 MPIG6B DQX1 SMYD1 PLBD1 OPTC IFITM10 TSLP ZNF425 PDCD1 PHF24 LRIF1 PICALM RHCE CNTNAP1 RAPGEF5 IL32 HOXC13 COL17A1 REM2 BAHCC1 ST8SIA2 EFNA1 SV2A HORMAD1 H2BC9 TLX2 INHA ZNF775 ECM1 TNNT3 CD36 ZDHHC11B CUEDC1 SAT2 MAP1LC3C SRL CRAT C1orf54 CARD6 CDKN1A UNC5CL ATG9B JPH1 CHRM4 HCAR1 COL16A1 APOE LTB TUBB4A SAXO1 MMP17 MVP YPEL4 TCEA3 TRHDE SLC6A9 NAGA AMBRA1 FLRT3 NUMA1 ADAMTS7 ZNF487 IDI2 VPS33B FOS ADAMTS3 TCEAL9 PRND CD226 TSHR PROZ PORCN CFAP46 CXXC4 VSTM4 GABRR2 BNC2 RAPGEFL1 CALCOCO1 RHBDD3 CATSPERT FZD4 ENO3 TMEM145 LTA TGFB1 FHIP1A BAIAP2L2 NCR3 PAX6 CA5A RSPRY1 PRDM15 FSD2 PLPPR4 PRCD USP33 ARHGAP20 GNG3 PLEKHA6 EGR2 SLC7A7 SCNN1A BLNK MMP19 ELAPOR1 SOSTDC1 ANKRD22 LIMCH1 NPAS3 VIRMA PIK3R3 GLIS1 NFE2L2 PAQR9 LCP1 NHLH1 APOL4 NUP210L RSPO2 LOC122455340 DUSP18 DNAJB13 HOXC8 MINDY1 FAM107B CUBN LRRN2 CAGE1 PEX6 IGFBP6 STYXL2 KCNIP2 JUP ASNS CDKN2D C6orf132 MAT2B ST8SIA5 GATA4 ZFP92 FOLR1 F2RL2 LRRC37A3 CACNG8 GPD1 EEIG2 MYL11 SEMA4A CR2 BTN1A1 PNMA3 ITGB1BP2 MSL2 KIAA0040 CLP1 TMEM40 MIER1 AP3M2 ZNF410 C1S GADD45G CAV1 EFCAB12 NLRC4 PTGDR2 NKX2-5 PIP4P2 ADGRD2 PRDM1 ARMC12 EDA SESTD1 CCDC106 DEDD HLA-DMA CCNA1 FGD1 SLC25A34 RIOX1 IL23A NKX3-2 PON1 FAM149A PLCB2 DNTT FOXJ2 CRB1 ZNF157 P2RX1 DEGS2 OSGIN2 PEX5L DENND2D EBF1 KIF21B CLDN7 C12orf57 MAFF IMPA2 CMYA5 PRSS27 ABCA1 TAS1R1 TNF FTCD SLC38A2 ZFP14 HOXA10 HEATR9 TG DLX2 GJB1 DLX1 FBLN7 CCNP CD70 HELZ2 ANO4 LRIT3 CFAP43 SKAP1 DHRS2 BKGD HOXD11 DRC11L SNAP91 ZNF398 JDP2 ATP6V1G2 LINGO3 EMILIN1 TSPYL2 S100P C13orf46 PRSS21 RORC CCDC80 CACNA1I FGF11 IGDCC4 BCL9L RPGRIP1 AGAP5 BSCL2 TRAPPC6B VAX1 GJB2 ABCC12 BAMBI ADRB1 CCDC17 METTL27 MSH4 UNC13D SERTAD2 S100A4 CILP HSPA1L KLF10 MYLK4 ARHGAP31 GRHL3 KDM5B PPP3CC MYO7B FOXD3 GDF15 MFHAS1 F11 MAGIX GNG5 MPP4 TSC22D2 OTX2 ATOX1 EVPL PPIP5K2 PLAC8L1 SCAND3 MGME1 LOC400499 MECOM RPRM ANXA11 MANSC1 DLG2 TMC2 POPDC3 DUSP13B VIL1 CSPG4 PSME3IP1 VPREB3 ZIC2 CRTC2 AK5 SCPEP1 PLEKHS1 CTSO PLAC9 ALB NKX2-1 USP31 UNCX SCARA5 ETV7 HOXB4 SOX15 MEGF11 GAB3 MCF2 CHAC1 WNK4 ZNF219 H2BC6 GRB7 AQP3 TMEM236 TAF12 HTRA2 NR4A3 CLVS2 SEMA7A ANKRD44 HEMGN CIDEC MCHR1 SLC26A5
